Paper: PMC9775298
Gene lists read by software from the paper's tables and supplementary files (Rummagene). Names were converted to human gene symbols, whatever the organism studied; row order is not kept.

Column: biology-11-01849.pdf-2-Gene
Genes (11): IL1RAPL1, IGF2BP1, ZNF652, ARHGAP6, ETV4, DACH1, DMD, GRK4, UBE2Z, SYT17, GIP
